Paper: PMC11762539 (part 6 of 7)
Gene lists read by software from the paper's tables and supplementary files (Rummagene). Names were converted to human gene symbols, whatever the organism studied; row order is not kept.

Column: 12920_2025_2087_MOESM5_ESM.xlsx-AZFa_Del_macrophage_DEGs-Unnamed_0
Genes (1411): A2M, AAK1, ABCA8, ABCG1, ABHD2, ABRACL, ACE, ACOT13, ACP1, ACRBP, ACRV1, ACSBG2, ACSL1, ACTB, ACTL7A, ACTL7B, ACTL9, ACTR2, ACTRT2, ACTRT3, ADAD1, ADAM10, ADAM29, ADAP2, ADD1, ADGRE5, ADIRF, ADSS1, AFG1L, AFTPH, AGBL5, AGFG1, AGPAT3, AHI1, AHNAK, AIF1, AKAP1, AKAP12, AKAP13, AKAP19, AKAP3, AKAP4, AKIRIN1, ALDH1A1, ALDOA, ALKBH7, AMZ2, ANAPC13, ANAPC16, ANKRD13A, ANKRD44, ANKRD7, ANP32B, ANXA1, ANXA7, AOAH, AP2B1, APH1B, APOA1, APOC1, APOE, AQP5, AREG, ARF5, ARGLU1, ARHGAP24, ARHGAP28, ARHGAP35, ARHGAP45, ARHGEF1, ARID1B, ARID5B, ARL4A, ARL4C, ARL5A, ARL6IP4, ARL8B, ARPC4, ASAH1, ASAP1, ASB17, ASRGL1, ATAD1, ATG13, ATN1, ATP1B1, ATP2B1, ATP5F1D, ATP5F1E, ATP5IF1, ATP5MC1, ATP5ME, ATP5MF, ATP5MG, ATP5MJ, ATP5MK, ATP5PD, ATP6AP2, ATP6V0B, ATP6V0E1, ATP6V1A, ATP6V1G1, ATXN2L, AURKAIP1, B2M, B3GNT5, B4GALT1, BACE1, BAG1, BAG5, BAG6, BANF2, BAP1, BASP1, BAZ1A, BBLN, BCAP29, BCL2A1, BCL2L14, BEX1, BEX3, BEX4, BHLHE41, BIN1, BLNK, BLOC1S1, BLVRB, BOD1L2, BPIFA3, BRDT, BST2, BTG2, BZW1, C10orf120, C10orf53, C10orf62, C11orf58, C11orf71, C11orf96, C16orf82, C1QA, C1QB, C1QC, C1S, C20orf141, C20orf144, C3, C3AR1, C5AR1, C6orf89, C8orf88, CABS1, CABYR, CALCOCO2, CALHM6, CALM1, CALM2, CALM3, CAMLG, CAPG, CAPNS1, CAPRIN1, CAPZA2, CAPZA3, CAPZB, CARHSP1, CAST, CAT, CATSPERT, CATSPERZ, CBLN1, CBY2, CCDC110, CCDC126, CCDC136, CCDC169, CCDC34, CCDC54, CCDC62, CCDC7, CCDC70, CCDC74A, CCDC85B, CCDC88A, CCDC91, CCDC92, CCIN, CCL2, CCL3, CCL3L3, CCL4, CCL4L2, CCL5, CCL8, CCN1, CCNY, CCSER2, CCT2, CCT6B, CD14, CD163, CD1C, CD2, CD3D, CD3E, CD4, CD44, CD52, CD55, CD63, CD68, CD69, CD81, CD8A, CD93, CDC34, CDC42EP3, CDH1, CDK19, CDKN1A, CDKN3, CEBPB, CENPU, CEP112, CEP170, CEP350, CEP43, CEP70, CEP85L, CETN1, CFAP107, CFAP184, CFAP210, CFAP276, CFAP36, CFAP53, CFAP90, CFAP91, CFAP97D1, CFD, CFLAR, CH25H, CHCHD10, CHCT1, CHKA, CHLSN, CHMP4A, CIBAR1, CIMIP6, CIRBP, CITED2, CLDN1, CLEC10A, CLEC4E, CLEC5A, CLGN, CLIC1, CLMN, CLPB, CLPTM1L, CLU, CLXN, CMIP, CMTM2, CNBP, CNOT1, CNTRL, COA8, COIL, COL1A1, COL6A2, COMMD6, COPE, COPRS, COPS9, CORO1A, COX5A, COX5B, COX6A1, COX6B1, COX7B, COX7B2, COX7C, COX8A, COX8C, COXFA4, CPEB4, CPTP, CRAT, CREM, CRIP1, CRISP2, CRTAP, CRYBG3, CSDE1, CSF2RA, CSNK1A1, CSNK1E, CSNK1G2, CSNK2A2, CSRNP1, CSTA, CSTB, CTDNEP1, CTSC, CTSD, CTSL, CUL1, CUL3, CUL9, CUTA, CWC15, CXCL1, CXCL12, CXCL16, CXCR4, CXXC5, CYBA, CYLC1, CYLC2, DAAM1, DAB2, DAD1, DBF4, DCAF10, DCAF5, DCAF6, DCK, DCN, DCUN1D1, DDAH2, DDIT4, DDX18, DDX20, DDX25, DDX3Y, DDX4, DEFB119, DEGS1, DESI1, DGUOK, DKKL1, DLK1, DNAJA4, DNAJB1, DNAJB8, DNAJC18, DNAJC2, DNAJC21, DNAJC4, DNAJC5B, DNAL1, DNALI1, DNASE2, DNM2, DPCD, DPEP1, DRAM2, DRG1, DSC2, DUS1L, DUSP1, DUSP15, DUSP2, DUSP5, DXO, DYNC2I1, DYNLL2, DYNLRB2, DZIP1, EBI3, ECRG4, EDF1, EEF1G, EFCAB6, EFHD2, EGFL7, EGR1, EGR2, EGR3, EHD1, EIF3B, EIF3K, EIF3L, EIF4A1, EIF4G2, EIF4G3, EIF4H, EIF5, EIF5A2, EIF5AL1, ELL2, EMP1, ENG, EPHX1, ERICH2, ERICH3, ERLN, ERV3-1, ETNK2, EVI2A, EVL, EXOC3, EZR, F13A1, FABP5, FAF1, FAM120B, FAM133B, FAM209A, FAM209B, FAM220A, FAM222B, FAM229A, FAM229B, FAM236A, FAM81B, FANCD2OS, FANK1, FATE1, FBXO25, FBXW5, FBXW7, FCER1A, FCGR1A, FCGR2C, FCGRT, FEM1B, FERMT3, FHAD1, FHL5, FKBP1A, FLNA, FNDC11, FNDC8, FOLR2, FOS, FOSB, FOSL2, FOXN2, FOXO3, FPR3, FRAT1, FSCN3, FSIP2, FTH1, FTL, FTMT, FUZ, FXR1, FXYD5, FYRD1, G0S2, G6PD, GABARAP, GADD45B, GAMT, GANAB, GAPDHS, GARIN1B, GARIN3, GARIN4, GARIN5A, GDI1, GEM, GGN, GGNBP2, GGTA1, GID4, GIMAP7, GIT1, GK2, GKAP1, GLIPR1, GLRX2, GMPS, GNAI2, GNAQ, GNAS, GNB1, GPI, GPNMB, GPR137, GPR183, GPR34, GPR65, GPX1, GPX4, GRINA, GRK2, GRK3, GRK4, GSG1, GSTA1, GSTM3, GTF2A2, GTSF1, GTSF1L, GUK1, GYPC, GZMA, GZMH, GZMK, H1-7, H2AC1, H2AJ, HBA2, HBB, HBEGF, HCAR2, HCAR3, HCLS1, HCST, HDGF, HDGFL1, HDLBP, HECA, HEMGN, HES1, HEXA, HEXB, HIF1A, HLA-A, HLA-B, HLA-C, HLA-DMA, HLA-DMB, HLA-DPA1, HLA-DPB1, HLA-DQA1, HLA-DQA2, HLA-DQB1, HLA-DRA, HLA-DRB1, HLA-DRB5, HLA-E, HLA-F, HMGA1, HMGB4, HMGN3, HMOX1, HNMT, HNRNPA0, HNRNPA1, HNRNPC, HNRNPH2, HNRNPU, HNRNPUL1, HOOK1, HPGDS, HPRT1, HSDL2, HSP90AB1, HSPA1A, HSPA1B, HSPA4L, HSPB1, HSPD1, HSPE1, ICA1, ICAM1, IDH2, IDI1, IER2, IER3IP1, IER5, IFFO2, IFI27, IFI27L2, IFI30, IFI44L, IFI6, IFITM1, IFRD1, IFT122, IFT22, IFT57, IGF1, IGFBP4, IGFBP6, IGFBP7, IK, IL13RA1, IL1A, IL1B, IL1R2, IL32, IL6, INO80C, INPP1, INTS6, IPO5, IQCF1, IQCF2, IQCF3, IQCF5, IQGAP1, IQGAP2, IRF2BP2, IRF8, IRGC, IRS2, ISCA1, ITM2B, ITM2C, IVNS1ABP, IZUMO2, IZUMO4, JMJD1C, JPT1, JUN, JUNB, JUND, KDM1A, KDM3A, KDM5B, KHDRBS3, KHSRP, KIAA0930, KIF2B, KIF2C, KIF3B, KIF5C, KIF9, KLF10, KLF3, KLF4, KLF6, KLF9, KLHDC3, KLHL10, KPNA2, KPNB1, KRABD1, KRTCAP2, KTN1, LAMC3, LARP1B, LARP6, LAT, LBH, LCA5L, LCK, LCP1, LDHB, LDHC, LDLR, LELP1, LEMD1, LENG8, LGALS1, LGALS3, LGMN, LIAT1, LILRB5, LIPA, LPAR6, LRCH4, LRRC71, LRRC73, LRRCC1, LRRFIP1, LRRFIP2, LRRIQ1, LRTM3, LRTOMT, LRWD1, LSM5, LSM7, LTBP4, LTC4S, LY6E, LY86, LY96, LYLDT1, LYPD4, LYPLA1, LYVE1, LYZ, LYZL2, LZIC, MACROH2A1, MAEL, MAFF, MAP2K2, MAP3K8, MAPK6, MAPKAP1, MAPKAPK2, MARK3, MATR3, MBD2, MBNL1, MCRIP1, MDM4, MEA1, MED24, MEF2C, MEPCE, MESD, METAP1, METRNL, MEX3C, MFAP3L, MFF, MGAT4A, MGP, MGST3, MICOS10, MIF, MISFA, MKNK1, MKNK2, MKRN2, MLF1, MLLT10, MMP2, MNS1, MORF4L2, MORN2, MORN3, MORN5, MOSPD3, MPC2, MRC1, MRGBP, MRPL16, MRPL33, MRPL36, MRPL43, MRPL51, MRPS15, MRPS18C, MS4A14, MS4A4A, MS4A5, MS4A6A, MS4A6E, MS4A7, MSLN, MSMO1, MSN, MSR1, MT-ATP6, MT-ATP8, MT-CO1, MT-CYB, MT-ND2, MT-ND5, MT1E, MT1X, MT2A, MTCH2, MTPN, MTSS1, MTX1, MYADM, MYC, MYCBPAP, MYD88, MYL12A, MYL6, MYL9, MYLIP, MYO5A, MYO9A, MZT2B, N4BP2L2, NABP1, NACA2, NAMPT, NAP1L1, NAPA, NBPF14, NBR1, NCF1, NCOA3, NCOA4, NCOR2, NDRG3, NDUFA1, NDUFA11, NDUFA13, NDUFA3, NDUFAF3, NDUFB1, NDUFB7, NDUFS5, NDUFV3, NEDD8, NELFE, NEU1, NFATC2IP, NFIL3, NFKB1, NFKBIA, NFKBIB, NFKBID, NFKBIZ, NGLY1, NHSL2, NIBAN1, NICOL1, NLRP3, NME5, NOP10, NOP53, NPC2, NPL, NPTN, NR4A3, NRDC, NRIP3, NRP1, NSA2, NUCLEOLIN, NUDT14, NUP155, NUP188, NUP98, NUPR1, NUPR2, OAZ1, OAZ3, OBSL1, ODC1, ODF1, ODF2, OPTN, OSCP1, OSER1, OSM, OSR2, OST4, OSTF1, OTUB2, OTULINL, P2RY13, PABPC1, PABPC3, PAFAH1B1, PALLD, PAPOLA, PAQR3, PAQR7, PAXX, PBK, PBX3, PCM1, PCP2, PCSK4, PCYT2, PDCL2, PDE4B, PDHA2, PDK4, PDXK, PDZD8, PEA15, PELI1, PENK, PER1, PET100, PFKFB3, PFKP, PFN1, PGAM1, PGAM2, PGBDF, PGK2, PGP, PHC1, PHF7, PHKG2, PHLDA1, PIAS2, PICALM, PIH1D2, PIM3, PIN4, PINK1, PITRM1, PLAAT1, PLAAT5, PLAC9, PLAU, PLEK, PLEKHG2, PLIN2, PLK1, PLK3, PMP22, PMS1, PNP, POLD4, POLR1D, POLR1F, POLR2A, POLR2F, POLR2K, POLR2L, POM121, PPCS, PPDPF, PPIB, PPIF, PPM1G, PPM1J, PPP1CA, PPP1CC, PPP1R14A, PPP1R7, PPP3R2, PPP4R1, PPP4R3A, PRDM1, PRDX1, PRDX2, PRDX3, PREX1, PRH1, PRKACA, PRKAR2A, PRM1, PRM2, PROCA1, PRPH, PRPS2, PRR30, PRSS54, PRXL2A, PSD3, PSMA1, PSMA2, PSMB10, PSMB3, PSMB9, PSMC5, PSME1, PSME2, PSME3, PSME4, PSMF1, PSMG1, PSORS1C1, PTBP3, PTGDS, PTGS2, PTN, PTP4A1, PTP4A2, PTPN1, PTPN18, PTPN7, PTTG1, PTTG1IP, PYURF, RAB11B, RAB11FIP1, RAB11FIP5, RAB31, RAB3IP, RABIF, RAC1, RACK1, RAD23B, RALGPS2, RANBP9, RANGAP1, RAP1B, RAP2A, RASGEF1B, RASSF4, RASSF8, RBIS, RBKS, RBM6, RBMX, RBPJ, RBX1, RCC2, REL, RENBP, RETN, RETREG1, RETREG2, RGS10, RGS16, RGS22, RHBDF2, RHEB, RHOC, RHOQ, RILPL2, RIOK3, RNASE1, RND2, RND3, RNF114, RNF138, RNF139, RNF141, RNF144B, RNF151, RNF19B, RNF32, RNF38, ROCK1, ROMO1, ROPN1, ROPN1B, ROPN1L, RPGRIP1, RPL10, RPL10L, RPL11, RPL12, RPL13A, RPL15, RPL17, RPL18A, RPL19, RPL21, RPL22, RPL22L1, RPL23, RPL23A, RPL26, RPL26L1, RPL27, RPL27A, RPL28, RPL3, RPL31, RPL32, RPL35, RPL35A, RPL36, RPL36A, RPL37, RPL38, RPL39, RPL39L, RPL4, RPL41, RPL6, RPL7, RPLP0, RPLP1, RPLP2, RPP38, RPS10, RPS12, RPS13, RPS14, RPS15, RPS15A, RPS16, RPS17, RPS19, RPS21, RPS25, RPS26, RPS27, RPS27A, RPS27L, RPS28, RPS29, RPS3, RPS4X, RPS4Y1, RPS6, RPS6KA3, RPSA, RSL24D1, RTN1, RUNX1, RUVBL2, RXRA, RYBP, S100A10, S100A11, S100A13, S100A6, SAMD4A, SAMD9, SAMSN1, SAP30, SAT1, SAT2, SAV1, SAYSD1, SBDS, SBNO1, SCAND1, SCCPDH, SCP2, SCP2D1, SDCBP, SDHD, SEC14L1, SEC61G, SEC62, SELENOH, SELENOK, SELENOP, SELENOT, SERF2, SERPINB6, SERPINF1, SERTAD1, SETD3, SETD9, SF1, SF3A1, SF3A2, SFT2D1, SGK1, SH3BP5, SH3GL3, SH3GLB1, SH3RF2, SHCBP1L, SIGLEC1, SIK3, SIRPA, SKP1, SLC15A3, SLC1A3, SLC1A5, SLC25A28, SLC25A37, SLC25A5, SLC25A6, SLC39A13, SLC40A1, SLC4A7, SLC66A2, SLIRP, SMAP2, SMARCA2, SMARCA4, SMCP, SMIM26, SMIM47, SMKR1, SMS, SNAP29, SNRPD2, SNRPG, SNX13, SNX6, SOCS3, SOCS6, SOCS7, SORBS3, SOX4, SPA17, SPACA1, SPACA3, SPACA4, SPACA7, SPACA9, SPACDR, SPAG17, SPAG6, SPATA12, SPATA17, SPATA18, SPATA19, SPATA20, SPATA22, SPATA24, SPATA3, SPATA33, SPATA4, SPATA46, SPATA6, SPATA7, SPATA9, SPATS1, SPCS2, SPEM2, SPESP1, SPI1, SPINK2, SPMIP3, SPMIP4, SPMIP5, SPMIP6, SPMIP9, SQSTM1, SRP14, SRP9, SRPK1, SRPK2, SRRM2, SRRT, SRSF2, SRSF3, SRSF7, SSX2IP, ST6GALNAC2, STARD10, STAT6, STING1, STK17A, STK17B, STOM, STT3B, STX2, STX4, SUB1, SUGP2, SUMO1, SUMO2, SUPT5H, SURF2, SWI5, SYK, TACC1, TAF10, TAGLN2, TAMALIN, TASL, TBCA, TBL2, TBPL1, TCEA2, TCEAL8, TCEAL9, TCF7, TCFL5, TCHH, TCOF1, TCP10L, TCP11, TEKT1, TES, TET2, TEX26, TEX30, TEX35, TEX38, TEX44, TEX46, TFAM, TFRC, TGOLN2, THAP2, THUMPD3, TIMD4, TIMP1, TIPARP, TLE4, TLN1, TLR2, TLR7, TMA7, TMBIM4, TMBIM6, TMCO2, TMCO5A, TMED2, TMED9, TMEM120A, TMEM165, TMEM191C, TMEM210, TMEM247, TMEM258, TMEM259, TMEM270, TMEM31, TMEM59, TMF1, TMSB10, TMSB4X, TMX4, TNFAIP3, TNFRSF1A, TNFSF9, TNP1, TNRC6B, TOMM20, TOMM7, TPD52L3, TPGS1, TPGS2, TPI1, TPM3, TPP2, TPPP2, TPR, TPT1, TRAF3IP3, TRAPPC1, TREM2, TRIM28, TRIM36, TRIP12, TRMT1, TRMT112, TRMT5, TSACC, TSC22D1, TSC22D2, TSC22D3, TSGA10, TSKS, TSPAN16, TSPAN6, TSPYL1, TSSK1B, TSSK2, TSSK3, TSSK6, TTC14, TTC29, TTC3, TTLL5, TUBA1C, TUBA3C, TUBA3D, TUBB, TUBB4B, TUBG1, TUG1, TXN, TXNL4A, TYMP, TYROBP, U2AF2, UBAC2, UBALD2, UBAP2L, UBE2I, UBE2J1, UBE2J2, UBE2N, UBE2R2, UBE2S, UBL3, UBL4B, UBL5, UBQLN3, UBTD2, UBXN4, UBXN6, UQCR10, UQCR11, UQCRB, UQCRQ, URI1, USF2, USP1, USP2, USP22, USP25, USP53, USP7, UTRN, VAMP8, VASH1, VCF1, VEGFA, VEGFB, VIM, VMO1, VMP1, VRK3, WAC, WASF1, WASHC3, WDR53, WDR83OS, WLS, WNK1, XAF1, XPO6, YBX1, YBX2, YBX3, YLPM1, YPEL1, YPEL3, YPEL5, YWHAG, YWHAZ, ZBTB10, ZC2HC1C, ZC3H11D, ZC3H14, ZCRB1, ZDHHC3, ZFAND3, ZFAND4, ZFAND5, ZFHX3, ZFP36, ZFP36L2, ZFP91, ZMYND10, ZNF302, ZNF385A, ZNF846, ZNF91, ZNRF4, ZPBP, ZPBP2, ZYX

Column: 12920_2025_2087_MOESM5_ESM.xlsx-AZFa_Del_Leydig_cells_DEGs-Unnamed_0
Genes (1135): AAMP, ABCA10, ABCG1, ABHD1, ABLIM1, ACADVL, ACE, ACOT13, ACRBP, ACRV1, ACSBG2, ACTB, ACTL7A, ACTL7B, ACTL9, ACTRT2, ACTRT3, ADAD1, ADAM10, ADAMTS5, ADAMTSL4, ADIG, ADIRF, ADO, ADSS1, AFG1L, AGBL5, AHNAK, AIF1L, AIMP1, AK1, AKAP1, AKAP12, AKAP14, AKAP19, AKAP3, AKAP4, AKIRIN1, AKR1C3, ALDH1A3, ALDOA, ALKAL2, ALKBH7, ANAPC16, ANGPTL1, ANGPTL4, ANKRD13A, ANKRD7, ANTXR1, ANXA1, ANXA7, AP2B1, APH1B, APOA1, APOC1, APOD, APOE, AQP5, ARF4, ARF5, ARGLU1, ARHGAP28, ARHGAP35, ARID1A, ARIH1, ARL4A, ARL5B, ARL6IP4, ARMC12, ARX, ASB17, ASRGL1, ATF3, ATF6B, ATMIN, ATN1, ATP5F1A, ATP5F1D, ATP5F1E, ATP5IF1, ATP5ME, ATP5MG, ATP5MJ, ATP5MK, ATXN2L, AURKAIP1, B2M, B4GALT1, BACE1, BAG1, BAG3, BAG5, BAG6, BANF2, BAZ1A, BBIP1, BCL2L14, BEX3, BGN, BLOC1S1, BOD1L2, BPIFA3, BRD2, BRDT, BRI3, BSG, BZW1, C10orf120, C10orf53, C10orf62, C11orf58, C11orf65, C11orf71, C16orf82, C18orf32, C1S, C1orf185, C20orf141, C20orf144, C22orf23, C3orf22, C5orf15, C5orf52, C6, C7, C8orf88, CABS1, CABYR, CALCOCO2, CALM1, CALM2, CALM3, CAMLG, CAPNS1, CAPZA2, CAPZA3, CAPZB, CARHSP1, CATSPERT, CATSPERZ, CBY2, CCDC110, CCDC126, CCDC136, CCDC169, CCDC34, CCDC42, CCDC54, CCDC62, CCDC7, CCDC70, CCDC88A, CCDC90B, CCDC91, CCIN, CCL3, CCL4, CCN1, CCNY, CCSER2, CCT2, CCT6B, CD151, CD248, CD34, CD74, CD81, CDC34, CDH1, CDK5RAP3, CDKN1A, CDKN3, CDV3, CELF2, CENPU, CEP112, CEP170, CEP350, CEP41, CEP70, CEP85L, CETN1, CFAP210, CFAP276, CFAP36, CFAP53, CFAP90, CFAP91, CFAP97D1, CFD, CFH, CHCT1, CHKA, CHMP4A, CIBAR1, CIMIP1, CIMIP4, CIMIP6, CIRBP, CITED1, CKS2, CLGN, CLMN, CLPB, CLU, CLXN, CMIP, CMTM2, CNBP, CNN3, CNOT1, CNPY2, COIL, COL14A1, COL18A1, COL1A1, COL5A1, COMMD6, COPE, COPRS, COPS9, COX5A, COX5B, COX6B1, COX7A2L, COX7B, COX7B2, COX7C, COX8A, COX8C, COXFA4, COXFA4L3, CRAT, CREBZF, CREM, CRIP2, CRISP2, CRTAP, CSDE1, CSNK1E, CSNK1G2, CSNK2A2, CSRNP1, CSRP1, CTDSPL, CTNNB1, CTSH, CTTN, CUL3, CUL9, CUTA, CWC15, CXCL16, CXXC5, CYB5R2, CYGB, CYLC2, CYP27A1, DBF4, DCUN1D1, DDOST, DDR2, DDX18, DDX20, DDX25, DDX3Y, DDX4, DDX5, DEFB119, DESI1, DESI2, DHCR7, DKKL1, DLK1, DNAJA1, DNAJA4, DNAJB1, DNAJB8, DNAJC18, DNAJC21, DNAJC4, DNAJC5B, DNAL1, DNALI1, DPCD, DPEP1, DPM3, DPYSL3, DRG1, DSTN, DUSP1, DUSP15, DUSP5, DYNLL2, DYNLRB2, DZIP1, ECH1, ECHDC2, ECRG4, EDF1, EEF1G, EEF2, EFCAB11, EFHD2, EHBP1, EHD1, EIF3L, EIF4A1, EIF4A2, EIF4G3, EIF5, EIF5A2, EIF5AL1, EMILIN1, EMP1, EMP2, ENG, EPB41L2, EPCAM, EPHX1, ERG28, ERH, ERICH2, ERICH3, F3, F8, FAAP20, FAM120B, FAM187B, FAM209A, FAM209B, FAM220A, FAM229A, FAM229B, FAM236A, FAM81B, FAM8A1, FANCD2OS, FANK1, FATE1, FBLN2, FBXO2, FBXO24, FBXO25, FBXW5, FCGRT, FDFT1, FDPS, FEM1B, FGL2, FHL2, FN1, FNDC11, FNDC8, FOSB, FOXC1, FOXP1, FSCN3, FSIP2, FSTL1, FTH1, FTL, FTMT, FUZ, FXR1, FXYD1, FZD2, G6PD, GABARAP, GAMT, GANAB, GAPDH, GAPDHS, GARIN1B, GARIN3, GARIN4, GARIN5A, GGA1, GGN, GID4, GIT1, GK2, GKAP1, GLIPR1L2, GLRX2, GMPS, GNA11, GNAI2, GNAO1, GNAS, GNB1, GNG2, GOLGA8B, GOLM1, GPI, GPM6A, GPX4, GREM1, GRK4, GSG1, GSTM3, GTF2A2, GTF2I, GTF2IRD2B, GTSF1, GTSF1L, GUCY1A2, H1-7, H2AC1, H2AJ, H2AZ2, HBA2, HBB, HDGFL1, HDLBP, HEMGN, HES1, HHIP, HIKESHI, HIP1, HLA-A, HLA-B, HLA-C, HLA-DPA1, HLA-DRA, HLA-E, HMGB1, HMGB4, HMGCS1, HMGN1, HMGN2, HMGN3, HMGN5, HNRNPA0, HNRNPA1, HNRNPH1, HNRNPH2, HNRNPUL1, HOOK1, HPF1, HSD17B11, HSD17B12, HSD17B3, HSF4, HSP90AA1, HSPA2, HSPA4L, HSPB6, HSPE1, HSPH1, ICA1, ICAM1, IDI1, IER2, IER3, IER5, IER5L, IFI27L2, IFIT3, IFITM1, IFITM3, IFNGR1, IFT57, IGFBP4, IGFBP7, IL6, IL6ST, IMPDH2, ING1, INMT, INSIG1, INSL3, IPO5, IQCF1, IQCF2, IQCF3, IQCF5, IQGAP1, IQGAP2, IRF2BP2, IRGC, ISG20L2, ISLR, ITM2B, IZUMO2, IZUMO4, JDP2, JPT1, JUN, JUNB, JUND, KANK2, KAT2A, KCMF1, KCNMB1, KCTD12, KDM5B, KHDC4, KHDRBS3, KHSRP, KIF2A, KIF2B, KIF2C, KIF9, KLF2, KLF4, KLF6, KLF9, KLHDC2, KLHDC9, KNSTRN, KPNA2, KRABD1, KRT13, KRTCAP2, LAG3, LAMC1, LAMC3, LAMTOR1, LAMTOR4, LAPTM4A, LARP1B, LCA5L, LDHB, LDHC, LDLR, LELP1, LEMD1, LGALS1, LIAT1, LKAAEAR1, LPP, LRRC27, LRRCC1, LRRFIP2, LRRIQ1, LRTM3, LRTOMT, LRWD1, LSM5, LSP1, LTBP4, LUC7L3, LUM, LURAP1, LY6E, LYAR, LYLDT1, LYPD4, LYPLA1, LYZL1, LYZL2, LYZL6, MAEL, MAF, MAN1A1, MAP2K2, MAP4K4, MARCKS, MARCKSL1, MATN2, MATR3, MCRIP1, MDK, MEA1, MED13L, METAP1, MEX3C, MEX3D, MFAP3L, MFAP5, MFF, MICOS10, MIF, MISFA, MKRN2, MLF1, MMP2, MNS1, MORF4L2, MORN2, MORN3, MORN5, MOSPD3, MPC2, MRGBP, MRGPRF, MRPL24, MRPL51, MRPL55, MRPS15, MS4A14, MS4A5, MS4A6E, MSMO1, MT-ATP6, MT-ATP8, MT-CO2, MT-CO3, MT-CYB, MT-ND1, MT-ND4, MT-ND5, MT1E, MT1M, MT1X, MT2A, MTCH2, MTPN, MVP, MXRA8, MYC, MYG1, MYL9, MYO9A, MZT2B, N4BP2L2, NACA2, NAPA, NAXE, NBPF1, NDRG2, NDRG3, NDUFA1, NDUFA11, NDUFA13, NDUFA3, NDUFAF3, NDUFB1, NDUFB9, NDUFS5, NECTIN2, NEDD8, NFE2L2, NFIL3, NFIX, NFKBIA, NFKBIB, NFKBIZ, NGLY1, NLRP1, NME3, NME5, NOP53, NPM1, NPTN, NR2F2, NR4A1, NRDC, NRIP3, NRK, NUP214, NUP98, NUPR1, NUPR2, OAZ1, OAZ3, OBSL1, ODC1, ODF1, ODF2, OPTN, OSBPL10, OSCP1, OSER1, OSR2, OST4, OTUB2, OXCT2, PABPC1, PABPC3, PAFAH1B1, PALLD, PAQR7, PBK, PCM1, PCOLCE, PCP2, PCSK4, PCYOX1, PCYT2, PDCL2, PDHA2, PDIA3, PDIA4, PDXK, PDZD8, PEA15, PEG3, PENK, PET100, PFKP, PFN1, PFN3, PGAM1, PGAM2, PGBDF, PGF, PGK2, PGP, PHF7, PHKG2, PI16, PIAS2, PIERCE1, PIH1D2, PILRB, PIM1, PIN4, PINK1, PKDCC, PLAAT1, PLAAT5, PLAC9, PLCZ1, PLD3, PLEKHO1, PNISR, POLR2A, POLR2F, POLR2K, POLR2L, PPDPF, PPIB, PPM1G, PPP1R14A, PPP1R36, PPP1R7, PPP2R1A, PPP3R2, PRDX4, PRH1, PRKACA, PRKAR2A, PRM1, PRM2, PRM3, PRNP, PROCA1, PRPH, PRPS2, PRR30, PRRX1, PRSS37, PRSS54, PRSS58, PSMA1, PSMA2, PSME1, PSME2, PSME4, PSMF1, PSMG1, PTN, PTP4A1, PTP4A2, PTPRS, PTTG1, PYURF, QKI, QTRT1, RAB11FIP5, RAB34, RABIF, RAC1, RACK1, RAD21, RAD23B, RALGPS2, RANGAP1, RAP1B, RARRES2, RASD1, RASSF2, RASSF8, RBBP6, RBBP7, RBIS, RBM3, RBM6, RBMX, RCN3, RETREG1, RETREG2, RGN, RGS16, RHOB, RHOC, RHOQ, RNASE1, RNASE4, RND2, RNF114, RNF138, RNF139, RNF141, RNF151, RNF181, RNF187, RNF19B, RNF32, RNF38, RNMT, RNPS1, ROMO1, ROPN1, ROPN1B, ROPN1L, RPGRIP1, RPL10, RPL10L, RPL11, RPL12, RPL13A, RPL15, RPL17, RPL18A, RPL21, RPL23, RPL23A, RPL26, RPL27, RPL27A, RPL28, RPL3, RPL31, RPL32, RPL35, RPL35A, RPL36, RPL36A, RPL37, RPL38, RPL39, RPL39L, RPL4, RPL41, RPL6, RPL7, RPLP0, RPLP1, RPLP2, RPS10, RPS13, RPS14, RPS15, RPS15A, RPS17, RPS18, RPS19, RPS25, RPS26, RPS27, RPS27A, RPS28, RPS29, RPS3, RPS4X, RPS6, RPS8, RPSA, RRAS, RSL24D1, RSRP1, RYBP, S100A13, S100A6, SAMD4A, SAR1A, SARAF, SAT1, SAT2, SAV1, SCARA5, SCCPDH, SCP2, SCP2D1, SCPEP1, SCRN2, SDF4, SDHC, SDHD, SEC14L1, SEC61G, SEC62, SELENOH, SELENOM, SELENOP, SELENOS, SERPINE2, SERPINF1, SERTAD1, SF3A1, SFRP1, SFRP4, SFT2D1, SH3BGRL, SH3GL3, SH3GLB1, SH3RF2, SHCBP1L, SKP1, SLAIN2, SLC25A37, SLC25A6, SLC2A3, SLC40A1, SLC66A2, SLIRP, SMARCA2, SMCP, SMIM47, SMKR1, SNCG, SNRNP40, SNRPB2, SNRPD2, SNRPE, SNRPG, SOCS7, SOD2, SON, SORBS3, SOX30, SOX4, SP1, SPA17, SPACA1, SPACA3, SPACA4, SPACA7, SPACA9, SPACDR, SPAG17, SPAG6, SPANXB1, SPARCL1, SPATA12, SPATA17, SPATA18, SPATA19, SPATA22, SPATA24, SPATA3, SPATA33, SPATA4, SPATA46, SPATA6, SPATA7, SPATA9, SPATS1, SPCS2, SPEM1, SPEM2, SPESP1, SPINK2, SPINT2, SPMIP3, SPMIP4, SPMIP5, SPMIP6, SPMIP9, SPTAN1, SPTBN1, SQLE, SQSTM1, SRP14, SRP9, SRPK2, SRPX, SRSF1, SRSF2, SRSF5, SRSF6, SRSF7, SSX2IP, ST3GAL4, ST6GALNAC2, STAR, STARD10, STAT6, STMN1, SUMO1, SUN3, SUPT5H, SURF2, SVIP, SWI5, SYCE3, SYF2, SYPL1, TAF10, TBC1D21, TBCA, TBL2, TBPL1, TCEAL1, TCEAL4, TCEAL8, TCEAL9, TCF7L1, TCP10L, TCP11, TEKT1, TEKT2, TEKT5, TEKTIP1, TENT5C, TEX26, TEX30, TEX35, TEX38, TEX44, TEX46, TFAM, TFDP2, TGOLN2, TIMD4, TIMP2, TIPARP, TKT, TLN1, TM4SF1, TMA7, TMCO1, TMCO2, TMCO5A, TMED2, TMED9, TMEM120A, TMEM176A, TMEM176B, TMEM191C, TMEM210, TMEM225B, TMEM247, TMEM258, TMEM270, TMEM31, TMEM38B, TMEM59, TMEM98, TMSB10, TMSB4X, TMX4, TNFAIP3, TNFRSF1A, TNP1, TNS1, TOMM20, TPD52L3, TPGS2, TPP2, TPPP2, TPR, TPT1, TRIM28, TRIM36, TRIP12, TRMT5, TSACC, TSEN34, TSGA10, TSKS, TSPAN16, TSPAN4, TSSK1B, TSSK2, TSSK6, TTC14, TTC29, TTC39A, TUBA3C, TUBA3D, TUBA3E, TUBA4A, TUBB4B, TUBG1, TUSC3, TWF2, TXNDC2, TXNL4A, UBE2N, UBE2R2, UBE2S, UBL4B, UBL5, UBQLN3, UQCC5, UQCR11, UQCRB, UQCRQ, USP2, USP44, USP7, VAMP5, VAT1, VCAN, VCF1, VEGFB, VRK3, VWA3B, WAC, WASHC3, WDR53, WDR82, WDR83OS, WIPI2, WNK1, XBP1, XRRA1, YBX1, YBX2, YBX3, YPEL1, YWHAZ, ZBBX, ZBTB4, ZC2HC1C, ZC3H11D, ZC3H14, ZC3HAV1, ZCCHC24, ZDHHC3, ZFAND3, ZFAND4, ZFP36L1, ZFP91, ZFYVE21, ZMYND10, ZNF302, ZNF677, ZNRF4, ZPBP, ZPBP2
